Paper: PMC11199743
Gene lists read by software from the paper's tables and supplementary files (Rummagene). Names were converted to human gene symbols, whatever the organism studied; row order is not kept.

Column: OpenVetJ-14-1172.nxml-Table_1-Name; OpenVetJ-14-1172.nxml-Table_1-Gene_symbol
Genes (8): HIF1A, PDGFB, RUNX2, ALPL, SPP1, GAPDH, VEGFA, VEGFB
